Paper: PMC8570126
Gene lists read by software from the paper's tables and supplementary files (Rummagene). Names were converted to human gene symbols, whatever the organism studied; row order is not kept.

Column: DataSheet_1.docx-0-Antigen
Caption: instructions. A full list of antibodies used and staining panels can be found in **Supplementary Tables 1, 4, 9**  Click here for additional data file
Genes (16): CD14, CD19, CD34, CD4, CD69, CLEC4C, IL3RA, IL7R, KLRB1, KLRD1, KLRG1, NCAM1, NRP1, PTGDR2, PTPRC, SELL
